Paper: PMC12553457 (part 5 of 6)
Gene lists read by software from the paper's tables and supplementary files (Rummagene). Names were converted to human gene symbols, whatever the organism studied; row order is not kept.

Column: 041738-T-s001.xlsx-Table_S17-Table_S17_Macrophages_DEG_Between_Arterial_and_Venous_Clots
Genes (2004): AAK1, ABCA1, ABCC3, ABCF1, ABCG1, ABHD12, ABHD2, ABI1, ABR, ABRACL, ACAA2, ACADVL, ACAP2, ACER3, ACOT13, ACP1, ACP2, ACP5, ACSL1, ACSL3, ACSL4, ACTB, ACTG1, ACTN1, ACTN4, ACTR2, ACTR3, ADA2, ADAM10, ADAM17, ADAM8, ADAM9, ADAR, ADK, ADM, ADPGK, ADSS2, AFF1, AFF4, AFTPH, AGFG1, AGO3, AGTPBP1, AHCYL1, AHNAK, AHR, AIF1, AIMP1, AKAP10, AKAP13, AKAP9, ALCAM, ALOX5, ALOX5AP, ANAPC11, ANAPC16, ANGPTL4, ANKH, ANKHD1, ANKRD11, ANKRD12, ANKRD17, ANKRD28, ANKRD44, ANP32A, ANP32B, ANPEP, ANTXR2, ANXA1, ANXA11, ANXA2, ANXA4, ANXA5, ANXA7, AOAH, AP2A2, AP2M1, AP2S1, AP3B1, AP3S1, APBB1IP, APEX1, APH1A, APLP2, APOBR, APOC1, APOC2, APOE, APP, APPL1, APRT, AQP9, ARB2A, ARF1, ARF3, ARF4, ARF6, ARFGEF1, ARGLU1, ARHGAP10, ARHGAP15, ARHGAP18, ARHGAP24, ARHGAP26, ARHGAP30, ARHGDIA, ARHGDIB, ARID1B, ARID2, ARID4B, ARID5B, ARIH1, ARL15, ARL4C, ARL6IP1, ARL6IP4, ARL6IP5, ARL8A, ARLN, ARPC1B, ARPC2, ARPC3, ARPC4, ARPC5, ARPP19, ARRB2, ARRDC3, ASAH1, ASAP1, ASH1L, ASPH, ATF3, ATF4, ATF6, ATF7IP, ATG12, ATG3, ATG7, ATL3, ATM, ATOX1, ATP13A3, ATP1A1, ATP1B3, ATP2B1, ATP2C1, ATP5F1A, ATP5F1B, ATP5F1C, ATP5F1D, ATP5F1E, ATP5IF1, ATP5MC1, ATP5MC2, ATP5MC3, ATP5ME, ATP5MF, ATP5MG, ATP5MJ, ATP5MK, ATP5PB, ATP5PD, ATP5PF, ATP5PO, ATP6AP1, ATP6AP2, ATP6V0A1, ATP6V0B, ATP6V0C, ATP6V0D1, ATP6V0E1, ATP6V1A, ATP6V1B2, ATP6V1D, ATP6V1E1, ATP6V1F, ATP6V1G1, ATP6V1H, ATP9B, ATRAID, ATRN, ATRX, ATXN1, ATXN2, AURKAIP1, AVL9, B2M, B3GNT2, BABAM2, BACH1, BANF1, BASP1, BAX, BAZ1A, BAZ2B, BBLN, BBX, BCAP31, BCAS3, BCAT1, BCL10, BCL2A1, BCLAF1, BEX3, BHLHE40, BIRC6, BLOC1S1, BLOC1S2, BLOC1S6, BLVRB, BMP2K, BMPR2, BNC2, BNIP2, BNIP3, BOLA3, BPNT2, BPTF, BRAF, BRD2, BRD4, BRD7, BRI3, BRK1, BRWD1, BSG, BTBD7, BTBD9, BTF3, BTF3L4, BTG1, BTG2, BZW1, C11orf58, C19orf53, C1D, C1orf122, C3AR1, C5AR1, C6orf62, C9orf72, CAB39, CADM1, CALM1, CALM2, CALM3, CALR, CALU, CAMK1D, CAMK2D, CANX, CAP1, CAPNS1, CAPZA1, CAST, CAT, CBFB, CBL, CBLB, CCDC47, CCDC91, CCL2, CCL3, CCL4, CCNH, CCNI, CCNY, CCR1, CCT3, CCT5, CCT6A, CD109, CD14, CD163, CD164, CD300A, CD302, CD36, CD44, CD53, CD55, CD58, CD59, CD63, CD68, CD81, CD82, CD83, CD86, CD9, CD93, CD99, CDC37, CDC42, CDC42SE1, CDC42SE2, CDC50A, CDK13, CDK14, CDK19, CDKAL1, CDKN1A, CDV3, CEBPB, CEBPD, CELF1, CELF2, CEP170, CEP350, CEPT1, CERS6, CERT1, CFD, CFDP1, CFL1, CHCHD1, CHCHD10, CHCHD2, CHCHD5, CHD2, CHD4, CHD9, CHMP1B, CHMP2A, CHMP2B, CHMP3, CHMP4B, CHMP5, CHST11, CHURC1, CIAO2A, CIAO2B, CIB1, CIRBP, CISD2, CKAP4, CLASP1, CLASP2, CLEC2B, CLIC1, CLIP4, CLK1, CLTA, CLTC, CMIP, CMPK1, CMTM3, CMTM6, CMTM7, CNBP, CNDP2, CNIH1, CNIH4, CNOT1, CNOT2, CNPY3, COG5, COLEC12, COLGALT1, COMMD10, COMMD6, COMT, COP1, COPE, COPS9, COPZ1, COX14, COX16, COX17, COX20, COX4I1, COX5A, COX5B, COX6A1, COX6B1, COX6C, COX7A2, COX7A2L, COX7B, COX7C, COX8A, COXFA4, COXFA4L3, CPD, CPEB4, CPM, CPQ, CPVL, CREB1, CREBBP, CREG1, CRIP1, CROCC, CRTAP, CSDE1, CSF1R, CSF3R, CSGALNACT2, CSNK2A1, CSNK2B, CST3, CSTA, CSTB, CTDNEP1, CTNND1, CTSA, CTSB, CTSC, CTSD, CTSH, CTSL, CTSZ, CUL3, CUTA, CUX1, CWC15, CXCL16, CXCL2, CXCL3, CXCL8, CXCR4, CXXC5, CYB5R3, CYB5R4, CYBB, CYCS, CYFIP1, CYRIB, CYTH1, DAB2, DAD1, DAPK1, DARS1, DAZAP2, DBI, DBNL, DCAF7, DCP2, DDT, DDX17, DDX18, DDX21, DDX24, DDX46, DDX5, DDX60L, DEGS1, DEK, DENND1A, DENND1B, DENND4A, DENND4C, DENND5A, DHRS3, DHRS7, DHX36, DIAPH2, DIP2B, DISC1, DMXL1, DMXL2, DNAAF9, DNAJA1, DNAJA2, DNAJB6, DNAJC15, DNAJC7, DNAJC8, DNASE2, DOCK10, DOCK11, DOCK2, DOCK4, DOCK5, DOCK8, DOP1B, DPP7, DPYD, DPYSL2, DRAP1, DSTN, DUSP1, DUSP6, DYM, DYNC1I2, DYNLL1, DYNLRB1, DYNLT1, DYRK1A, EDEM1, EDF1, EEA1, EEF1A1, EEF1B2, EEF1D, EEF1G, EEF2, EEPD1, EFCAB14, EFHD2, EGR1, EHBP1L1, EID1, EIF1, EIF1B, EIF2S2, EIF3A, EIF3E, EIF3F, EIF3G, EIF3I, EIF3J, EIF3K, EIF3L, EIF3M, EIF4A1, EIF4A2, EIF4E, EIF4EBP1, EIF4EBP2, EIF4G1, EIF4G2, EIF4G3, EIF4H, EIF5, EIF5A, EIF5B, ELAVL1, ELF1, ELF2, ELL2, ELMO1, ELOB, ELOC, EMC10, EMC3, EML4, EMP1, EMP3, ENG, ENO1, ENY2, EP300, EPB41, EPC1, EPN1, EPS15, ERBIN, ERC1, ERGIC1, ERGIC3, ERH, ERO1A, ERP29, ERP44, ETNK1, ETV6, EVI2B, EVI5, EWSR1, EXOC4, EZR, FABP4, FABP5, FAF1, FAM107B, FAM120A, FAM133B, FAM13B, FAM162A, FAM204A, FAM20C, FAM50A, FAM91A1, FAR1, FAU, FBXL17, FBXO11, FBXW11, FBXW7, FCER1G, FCGR2A, FCGR3A, FCGRT, FCHO2, FCHSD2, FER, FERMT3, FGD4, FGFR1OP2, FGR, FHIT, FIS1, FKBP1A, FKBP2, FKBP8, FLI1, FLII, FLNA, FMN1, FMNL1, FMNL2, FN1, FNBP1, FNDC3A, FNDC3B, FNIP1, FOSB, FOSL2, FOXN3, FOXO3, FOXP1, FPR3, FRG1, FRMD4A, FRMD4B, FRYL, FTH1, FTL, FUCA1, FUS, FXR1, FYB1, FYTTD1, G3BP1, G3BP2, GAB2, GABARAP, GABARAPL1, GABARAPL2, GADD45B, GADD45GIP1, GAL3ST4, GAPDH, GAS7, GASK1B, GBE1, GCA, GCHFR, GDI2, GHITM, GLG1, GLIPR2, GLMP, GLRX, GLS, GLUL, GM2A, GMFB, GMFG, GNA12, GNA13, GNAI2, GNAI3, GNAQ, GNB2, GNB4, GNG5, GNS, GOLGA4, GOLGA7, GOLM2, GPATCH8, GPBP1, GPCPD1, GPI, GPNMB, GPR137B, GPR65, GPRIN3, GPSM3, GPX4, GRINA, GRK3, GSK3B, GSTO1, GSTP1, GTF2H5, GTF3A, GTF3C6, GUK1, GYPC, H2AJ, H2AZ1, H2AZ2, H3-3A, H3-3B, HADHA, HADHB, HAMP, HAPSTR1, HBA1, HBA2, HBB, HCK, HCLS1, HCST, HDAC2, HEBP2, HECTD1, HELZ, HERC1, HERC4, HEXA, HEXB, HIGD2A, HINT1, HIPK2, HIPK3, HK2, HLA-A, HLA-B, HLA-C, HLA-DMB, HLA-DPA1, HLA-DPB1, HLA-DQB1, HLA-DRA, HLA-DRB1, HLA-E, HM13, HMGA1, HMGB1, HMGN1, HMGN2, HMOX1, HNMT, HNRNPA0, HNRNPA1, HNRNPA2B1, HNRNPA3, HNRNPAB, HNRNPDL, HNRNPH1, HNRNPH2, HNRNPK, HNRNPL, HNRNPR, HNRNPU, HNRNPUL1, HOOK3, HP1BP3, HPCAL1, HSBP1, HSD17B12, HSD17B4, HSP90AA1, HSP90AB1, HSP90B1, HSPA1A, HSPA1B, HSPA8, HSPA9, HSPB1, HSPD1, HSPE1, HSPH1, HTRA1, HYOU1, IDH1, IDS, IER2, IER3, IFI27L2, IFI30, IFI6, IFITM2, IFNAR1, IFNAR2, IFNGR2, IGF2R, IK, IKZF1, IL10RB, IL13RA1, IL1B, IL1RN, ILF3, IMMP2L, IQGAP1, IQGAP2, IRAK1, IRF2BP2, IST1, ITCH, ITFG1, ITGA5, ITGAE, ITGAM, ITGAV, ITGAX, ITGB1, ITGB2, ITM2B, ITPR1, ITPR2, ITPRIPL2, ITSN2, IVNS1ABP, JAKMIP2, JARID2, JMJD1C, JPT1, JTB, JUNB, JUND, KANSL1, KAT6A, KCNAB2, KCTD20, KDELR1, KDELR2, KDM2A, KDM4C, KDM5A, KDM6A, KDM7A, KIAA0930, KIF13A, KIF1B, KIF5B, KLF10, KLF6, KMT2C, KMT2E, KPNA3, KPNA4, KPNB1, KRAS, KRT10, KYNU, LAIR1, LAMP1, LAMP2, LAMTOR1, LAMTOR2, LAMTOR4, LAMTOR5, LAP3, LAPTM4A, LAPTM5, LARP4B, LASP1, LBR, LCOR, LCORL, LCP2, LDHA, LDLRAD4, LENG8, LEPROT, LGALS1, LGALS3, LGALS8, LGALS9, LGMN, LHFPL2, LILRB3, LILRB4, LIPA, LITAF, LLPH, LMAN1, LMAN2, LMNA, LMO4, LPP, LRMDA, LRP1, LRP12, LRPAP1, LRRC25, LRRFIP1, LSM12, LSM14A, LSM3, LSM5, LSM7, LSM8, LST1, LTA4H, LTAP1, LY86, LY96, LYN, LYPLA1, LYST, LYZ, M6PR, MACF1, MACROH2A1, MAF, MAFB, MAGT1, MAML2, MAML3, MAN1A1, MAN1A2, MANBA, MANF, MAP1LC3B, MAP3K1, MAP3K2, MAP4K3, MAP4K4, MAPK6, MAPKAP1, MAPRE1, MARCKS, MARK3, MAT2A, MAT2B, MBD4, MBD5, MBNL1, MBOAT7, MBP, MCFD2, MCL1, MCTP1, MCTS1, MDFIC, MDH1, ME2, MECP2, MED13, MED13L, MEF2A, MEF2C, MERTK, MESD, METAP2, METRNL, MFSD12, MGAT4A, MGAT5, MGLL, MGST1, MGST3, MICOS10, MICOS13, MICU1, MIDN, MIER1, MIF, MIS18BP1, MITF, MKLN1, MLEC, MLLT10, MMP19, MMP24OS, MNDA, MOB1A, MON2, MORC3, MORF4L1, MORF4L2, MPEG1, MPP1, MRFAP1, MRPL20, MRPL33, MRPL41, MRPL51, MRPL52, MRPL57, MRPS18C, MRPS21, MRPS34, MRTFA, MS4A4A, MS4A6A, MS4A7, MSN, MSR1, MT-ATP6, MT-ATP8, MT-CO1, MT-CO2, MT-CO3, MT-CYB, MT-ND1, MT-ND2, MT-ND4, MT-ND5, MT-ND6, MT2A, MTCH1, MTCH2, MTDH, MTHFD2, MTIF3, MTLN, MTMR3, MTPN, MTSS1, MXI1, MYCBP2, MYDGF, MYH9, MYL12A, MYL12B, MYL6, MYO1E, MYO1F, MYO1G, MYO5A, MYO9B, MZT2B, N4BP2L2, NAA38, NAA50, NABP1, NACA, NAGK, NAIP, NAMPT, NAP1L1, NAPA, NARS1, NAV1, NBDY, NCKAP1L, NCOA1, NCOA2, NCOA3, NCOA4, NCOR1, NDFIP1, NDRG1, NDUFA1, NDUFA10, NDUFA11, NDUFA13, NDUFA2, NDUFA3, NDUFA5, NDUFA6, NDUFAB1, NDUFB1, NDUFB10, NDUFB11, NDUFB2, NDUFB3, NDUFB4, NDUFB7, NDUFB8, NDUFB9, NDUFC1, NDUFC2, NDUFS2, NDUFS5, NDUFS6, NDUFS7, NDUFS8, NDUFV2, NDUFV3, NEDD8, NENF, NF1, NFAT5, NFE2L2, NFKB1, NFKBIA, NFKBIZ, NHP2, NICOL1, NINJ1, NIPBL, NME2, NMT1, NOL7, NONO, NOP10, NOTCH2, NPC2, NPL, NPM1, NR1H3, NR3C1, NR4A1, NR4A2, NR4A3, NRAS, NRDC, NRIP1, NRP1, NSA2, NSD1, NSMCE2, NT5C2, NUCB1, NUCKS1, NUCLEOLIN, NUFIP2, NUMB, NUP58, NUP62, NUP98, NUS1, OAZ1, OCIAD1, OGFRL1, OLR1, OSBPL11, OSBPL8, OST4, OSTC, OSTF1, OSTM1, OTOA, P4HB, PA2G4, PABPC1, PABPC4, PABPN1, PACSIN2, PAFAH1B1, PAIP2, PAN3, PAPSS1, PAPSS2, PARK7, PARP14, PARP8, PBRM1, PBX3, PCBP1, PCBP2, PCM1, PCNX1, PCOLCE2, PDAP1, PDCD10, PDCD5, PDCD6IP, PDE4B, PDE7A, PDE8A, PDIA4, PDIA6, PDK4, PDLIM5, PDS5A, PDXDC1, PDXK, PEAK1, PEBP1, PELI1, PEPD, PET100, PFDN5, PFKFB3, PFKL, PFN1, PGAM1, PGD, PGK1, PGLS, PHACTR1, PHACTR2, PHACTR4, PHF21A, PHIP, PHKB, PHLDA1, PHPT1, PIAS1, PICALM, PID1, PIK3AP1, PIK3CB, PIK3R1, PIK3R5, PILRA, PIP4K2A, PITPNA, PJA2, PKM, PKN2, PLA2G7, PLBD2, PLCG2, PLD3, PLEC, PLEK, PLEKHA2, PLEKHB2, PLEKHO2, PLIN2, PLIN3, PLPP3, PLSCR1, PLTP, PLXDC2, PLXNC1, PLXND1, PMP22, PNISR, PNKD, PNP, PNRC2, POLE3, POLE4, POLR1D, POLR2I, POLR2J, POLR2K, POLR2L, POMP, POR, PPARG, PPCS, PPDPF, PPFIA1, PPIA, PPIB, PPIF, PPIG, PPM1L, PPP1CA, PPP1CB, PPP1R12A, PPP1R14B, PPP1R18, PPP2CA, PPP2CB, PPP3CA, PPP3R1, PPP4C, PPP4R3A, PPP6R3, PPT1, PRDX1, PRDX3, PRDX5, PRDX6, PRELID1, PREX1, PRKAG2, PRKAR1A, PRKCB, PRNP, PRP4K, PRPF38B, PRPF8, PRR13, PRRC2C, PSAP, PSD3, PSEN1, PSMA1, PSMA3, PSMA4, PSMA5, PSMA7, PSMB1, PSMB2, PSMB3, PSMB4, PSMB6, PSMB7, PSMC1, PSMC3, PSMC6, PSMD11, PSMD14, PSMD2, PSMD7, PSMD8, PSME1, PSME2, PTAFR, PTBP1, PTBP3, PTEN, PTMA, PTMS, PTP4A1, PTP4A2, PTPN12, PTPN6, PTPRA, PTPRC, PTPRJ, PTTG1IP, PUM1, PUM2, PYCARD, PYURF, QKI, QTMAN, R3HDM2, RAB10, RAB13, RAB14, RAB1A, RAB21, RAB2A, RAB31, RAB5C, RAB5IF, RAB6A, RAB7A, RABAC1, RABEP1, RABGAP1, RABGAP1L, RABGEF1, RAC1, RACK1, RAD21, RAD23A, RAD51B, RALA, RALBP1, RAN, RANBP1, RANBP2, RAP1A, RAP1GDS1, RAP2B, RAPGEF1, RAPGEF2, RAPGEF6, RASA1, RASAL2, RASGEF1B, RASSF3, RB1, RB1CC1, RBBP4, RBIS, RBM17, RBM25, RBM26, RBM3, RBM47, RBM5, RBM6, RBM8A, RBMS1, RBPJ, RBX1, RC3H1, RCBTB2, RCOR1, RDX, REEP5, RER1, RERE, RESF1, REST, REV3L, REX1BD, RGCC, RGL1, RGS1, RGS2, RHEB, RHOA, RHOB, RHOG, RHOQ, RIN2, RIN3, RIOK3, RLF, RMDN3, RNASE1, RNASE6, RNASEH2B, RNASEK, RNASET2, RNF111, RNF13, RNF130, RNF145, RNF181, RNF7, RNH1, RNMT, ROCK1, ROMO1, RP2, RPL10, RPL10A, RPL11, RPL12, RPL13, RPL13A, RPL14, RPL15, RPL17, RPL18, RPL18A, RPL19, RPL21, RPL22, RPL22L1, RPL23, RPL23A, RPL24, RPL26, RPL27, RPL27A, RPL28, RPL29, RPL3, RPL30, RPL31, RPL32, RPL34, RPL35, RPL35A, RPL36, RPL36A, RPL36AL, RPL37, RPL37A, RPL38, RPL39, RPL4, RPL41, RPL5, RPL6, RPL7, RPL7A, RPL8, RPL9, RPLP0, RPLP1, RPLP2, RPN2, RPS11, RPS12, RPS13, RPS14, RPS15, RPS15A, RPS16, RPS17, RPS18, RPS19, RPS19BP1, RPS2, RPS20, RPS21, RPS23, RPS24, RPS25, RPS26, RPS27, RPS27A, RPS28, RPS29, RPS3, RPS3A, RPS4X, RPS4Y1, RPS5, RPS6, RPS6KA3, RPS6KC1, RPS7, RPS8, RPS9, RPSA, RRBP1, RREB1, RSL1D1, RSL24D1, RSRC1, RSRC2, RSRP1, RSU1, RTF1, RTF2, RTN4, RTRAF, RUNX1, RWDD1, RXRA, RYBP, S100A10, S100A11, S100A4, S100A6, S100A8, S100A9, SAMHD1, SAMSN1, SAP18, SAR1A, SARAF, SARNP, SAT1, SBF2, SCAF11, SCAND1, SCARB2, SCD, SCFD1, SCP2, SCPEP1, SDC2, SDCBP, SDCCAG8, SDF2L1, SDF4, SDHC, SDS, SEC11A, SEC11C, SEC14L1, SEC22B, SEC24D, SEC31A, SEC61A1, SEC61B, SEC61G, SEC62, SEL1L, SELENOF, SELENOH, SELENOK, SELENOS, SELENOT, SELENOW, SEM1, SEMA3C, SENP6, SEPTIN2, SEPTIN7, SERBP1, SERF2, SERINC1, SERINC3, SERINC5, SERP1, SERPINA1, SERPINB1, SERPINB6, SET, SETD2, SETD5, SETX, SF1, SF3B2, SF3B5, SF3B6, SFMBT2, SFPQ, SFT2D1, SFT2D2, SGK1, SGK3, SGMS1, SGPL1, SH3BGRL, SH3BGRL3, SH3BP2, SH3GLB1, SH3KBP1, SHTN1, SIK3, SIL1, SIPA1L1, SIRPA, SIVA1, SKAP2, SKIL, SKP1, SLA, SLC11A1, SLC12A6, SLC16A3, SLC23A2, SLC25A13, SLC25A24, SLC25A3, SLC25A37, SLC25A5, SLC25A6, SLC2A3, SLC31A1, SLC38A6, SLC39A11, SLC3A2, SLC43A2, SLC43A3, SLC4A7, SLC6A6, SLC8A1, SLCO2B1, SLIRP, SLTM, SMAD2, SMAP1, SMCHD1, SMCO4, SMIM30, SMNDC1, SMPDL3A, SMS, SMURF2, SMYD3, SND1, SNRNP27, SNRPB, SNRPB2, SNRPD1, SNRPD2, SNRPD3, SNRPE, SNRPF, SNRPG, SNTB1, SNU13, SNX10, SNX2, SNX24, SNX29, SNX3, SNX5, SNX6, SNX9, SOAT1, SOCS3, SOD1, SOD2, SON, SORL1, SOS1, SOS2, SP100, SP3, SPAG9, SPCS1, SPCS2, SPCS3, SPG11, SPG21, SPI1, SPIDR, SPIRE1, SPOPL, SPP1, SPPL3, SPRED1, SQOR, SQSTM1, SREK1IP1, SRGN, SRP14, SRP19, SRP54, SRP72, SRP9, SRPK2, SRRM1, SRRM2, SRSF10, SRSF11, SRSF2, SRSF3, SRSF5, SRSF6, SRSF9, SSB, SSBP1, SSH2, SSR1, SSR2, SSR3, SSR4, SSU72, ST13, ST3GAL1, ST3GAL6, ST8SIA4, STAB1, STAG1, STAG2, STARD13, STARD7, STAT3, STAU1, STK10, STK17B, STK24, STK3, STK38L, STK39, STK4, STMP1, STT3B, STX4, STX6, STX7, STX8, STXBP2, SUB1, SUMF1, SUMO1, SUMO2, SUMO3, SUPT4H1, SURF4, SWAP70, SYAP1, SYF2, SYK, SYNCRIP, SYNGR2, SYPL1, SZRD1, TAB2, TACC1, TAF10, TAF15, TAGLN2, TALDO1, TANC2, TANK, TAOK1, TAOK3, TAPBP, TBC1D2, TBC1D22A, TBC1D5, TBCA, TBL1XR1, TBXAS1, TCEA1, TCEAL4, TCEAL8, TCEAL9, TCF12, TCF25, TCIRG1, TDP2, TENT2, TET2, TET3, TEX14, TFEC, TGFB1, TGFBI, TGFBR1, TGFBR2, TGIF1, TGOLN2, THBD, THEMIS2, THOC2, THOC7, TIMM10, TIMM13, TIMM8B, TIMP2, TKT, TLE3, TLE4, TLE5, TLK1, TLN1, TLNRD1, TLR4, TM9SF2, TMA7, TMBIM1, TMBIM6, TMCC1, TMCO1, TMED10, TMED2, TMED5, TMED7, TMED9, TMEM123, TMEM127, TMEM131, TMEM147, TMEM14B, TMEM14C, TMEM160, TMEM165, TMEM167A, TMEM176B, TMEM219, TMEM230, TMEM248, TMEM258, TMEM33, TMEM50A, TMEM51, TMEM59, TMOD3, TMSB10, TMX1, TNFAIP2, TNFAIP3, TNFAIP8, TNFRSF14, TNFRSF1A, TNFRSF1B, TNFRSF21, TNRC6B, TNS1, TNS3, TOMM20, TOMM7, TOP1, TPI1, TPM3, TPM4, TPP1, TPRG1, TPST1, TPT1, TRA2B, TRAF3, TRAM1, TRAPPC1, TRAPPC5, TRAPPC9, TREM2, TRIB1, TRIM33, TRIM38, TRIM44, TRIO, TRIP12, TRIR, TRMT112, TRPM7, TRPS1, TSC22D2, TSC22D3, TSPAN4, TSPO, TTC17, TTC3, TTYH3, TUBA1B, TUBA1C, TUBB, TUBB4B, TUBGCP2, TUT4, TUT7, TXN, TXNDC12, TXNDC17, TXNIP, TXNL4A, TXNRD1, TYMP, TYROBP, UBA52, UBA6, UBAC2, UBASH3B, UBB, UBC, UBE2B, UBE2D2, UBE2E2, UBE2I, UBE2K, UBE2L3, UBE2N, UBE2R2, UBE2V1, UBE2W, UBE3A, UBE3C, UBE4B, UBL5, UBR2, UBR5, UBXN4, UCP2, UFC1, UFM1, UGP2, UHMK1, UPP1, UQCC2, UQCC5, UQCR10, UQCR11, UQCRB, UQCRC1, UQCRFS1, UQCRH, UQCRQ, USF2, USO1, USP14, USP15, USP25, USP3, USP32, USP34, USP8, USP9X, UTRN, UVRAG, UXT, VAMP3, VAMP8, VAPA, VAT1, VAV3, VCAN, VCP, VDAC1, VDAC2, VEGFA, VEGFB, VIM, VKORC1, VMA21, VMP1, VOPP1, VPS13B, VPS13C, VPS28, VPS29, VPS35, VPS41, VPS4B, VPS8, VSIG4, VTI1A, VTI1B, WAC, WAPL, WAS, WASHC4, WBP11, WDFY2, WDFY3, WDR1, WDR26, WDR45B, WDR70, WDR82, WDR83OS, WIPF1, WNK1, WSB1, WSB2, WTAP, WWOX, WWP1, XPO1, XRN2, YBX1, YBX3, YTHDF3, YWHAB, YWHAE, YWHAG, YWHAH, YWHAZ, YY1, ZBTB20, ZBTB7A, ZC3H15, ZCCHC10, ZCCHC7, ZCRB1, ZDHHC20, ZEB2, ZFAND3, ZFAND6, ZFHX3, ZFP36L1, ZFP36L2, ZFR, ZFYVE16, ZMAT2, ZMYM2, ZNF106, ZNF148, ZNF207, ZNF292, ZNF331, ZNF385A, ZNF407, ZNF438, ZNF609, ZNF638, ZNF644, ZNF706, ZNF710, ZNF804A, ZNHIT1, ZSWIM6, ZYX

Column: 041738-T-s001.xlsx-Table_S18-Table_S18_Monocytes_DEG_Between_Arterial_and_Venous_Clots
Genes (1329): AAK1, ABCA1, ABCC3, ABI1, ABR, ACAP2, ACSL1, ACSL3, ACSL4, ACTB, ACTG1, ACTN1, ACTN4, ACTR2, ACTR3, ADAM10, ADAM17, ADAM8, ADGRE2, ADK, ADM, AFF1, AFF4, AFTPH, AGFG1, AGO3, AGTPBP1, AHNAK, AIF1, AKAP10, AKAP13, ALCAM, ALOX5, ALOX5AP, ANAPC16, ANGPTL4, ANKHD1, ANKRD11, ANKRD12, ANKRD17, ANKRD44, ANO6, ANP32B, ANPEP, ANTXR2, ANXA1, ANXA2, ANXA5, AP2S1, AP3B1, APBB1IP, APLP2, AQP9, ARB2A, ARF1, ARF4, ARF6, ARFGEF1, ARHGAP15, ARHGAP18, ARHGAP24, ARHGAP26, ARHGDIA, ARHGDIB, ARID1B, ARID2, ARID4B, ARID5B, ARIH1, ARL15, ARL6IP1, ARL8B, ARLN, ARPC1B, ARPC2, ARPC3, ARPC4, ARPC5, ARRB2, ARRDC3, ASAH1, ASAP1, ASH1L, ASPH, ATF3, ATF4, ATG7, ATP11B, ATP13A3, ATP1A1, ATP1B3, ATP2B1, ATP5F1D, ATP5F1E, ATP5MC2, ATP5MC3, ATP5ME, ATP5MF, ATP5MG, ATP5MJ, ATP5MK, ATP5PD, ATP5PF, ATP6AP2, ATP6V0B, ATP6V0C, ATP6V0D1, ATP6V0E1, ATP6V1B2, ATP6V1F, ATP6V1G1, ATP9B, ATRX, ATXN1, AVL9, B2M, BABAM2, BACH1, BAZ1A, BAZ2B, BCAP31, BCAT1, BCLAF1, BHLHE40, BIRC6, BLOC1S1, BMP2K, BMPR2, BNIP2, BNIP3L, BPTF, BRAF, BRD4, BRI3, BRK1, BRWD1, BTBD9, BTF3, BTG1, BZW1, C11orf58, C1orf162, C5AR1, C6orf62, C9orf72, CAB39, CALM1, CALM2, CALR, CAMK1D, CAMK2D, CANX, CAP1, CAPG, CAPNS1, CAPZA1, CBL, CBX3, CCL20, CCL3, CCNH, CCNI, CCNL1, CCNY, CCR1, CD14, CD163, CD164, CD300E, CD36, CD44, CD52, CD53, CD55, CD58, CD63, CD68, CD74, CD83, CD86, CD93, CD99, CDC42, CDC42SE1, CDC42SE2, CDC50A, CDCP1, CDK13, CDK14, CDK19, CDKN1A, CDV3, CEBPB, CEBPD, CELF1, CELF2, CEP170, CEP350, CERT1, CFDP1, CFL1, CFLAR, CHCHD2, CHD1, CHD2, CHD9, CHMP1B, CHMP3, CHST11, CHST15, CIB1, CIRBP, CKAP4, CLASP1, CLASP2, CLEC5A, CLEC7A, CLIC1, CLIP1, CLIP4, CLK1, CLTA, CMIP, CMTM6, CNBP, CNIH1, CNOT2, COMMD6, COP1, CORO1C, COTL1, COX17, COX4I1, COX5B, COX6A1, COX6B1, COX6C, COX7A2, COX7B, COX7C, COX8A, COXFA4, COXFA4L3, CPD, CPEB4, CPQ, CRADD, CREB1, CREBBP, CREBRF, CREM, CRIP1, CSDE1, CSF3R, CSGALNACT2, CSNK1A1, CST3, CSTA, CSTB, CTBP2, CTNNA1, CTNNB1, CTNND1, CTSB, CTSD, CTSL, CTSS, CTSZ, CUL3, CUX1, CXCL16, CXCL2, CXCL3, CXCL8, CXCR4, CYB5R4, CYBA, CYBB, CYRIB, CYTH1, CYTIP, DAPK1, DARS1, DAZAP2, DBI, DDIT4, DDT, DDX17, DDX18, DDX21, DDX24, DDX3X, DDX5, DDX60L, DENND1A, DENND1B, DENND4A, DENND4C, DENND5A, DHRS3, DHRS7, DIAPH1, DIAPH2, DICER1, DIP2B, DMXL2, DNAAF9, DNAJA1, DNAJB1, DNAJB6, DNAJC7, DNAJC8, DNM2, DOCK10, DOCK2, DOCK4, DOCK5, DOCK7, DOCK8, DPYD, DUSP1, DUSP6, DYM, DYNC1I2, DYNLL1, DYRK1A, EDF1, EEF1A1, EEF1B2, EEF1D, EEF1G, EEF2, EEIG2, EFHD2, EFNA5, EGLN1, EGLN3, EGR1, EIF1, EIF1B, EIF2S2, EIF3A, EIF3E, EIF3H, EIF3J, EIF3K, EIF3L, EIF4A2, EIF4B, EIF4E, EIF4G2, EIF4G3, EIF5, ELF1, ELF2, ELL2, ELMO1, ELOB, EML4, EMP3, ENG, ENO1, ENSA, ENY2, EP300, EPB41L3, EPC1, ERBIN, ERC1, EREG, ERGIC1, ESYT2, ETS2, ETV6, EVI2A, EVI2B, EVI5, EXOC4, EZR, FABP5, FAM107B, FAM133B, FAM13A, FAM162A, FAM168A, FAU, FBXL20, FBXO11, FBXW11, FBXW7, FCER1G, FCGR2A, FCGR3A, FCGRT, FCN1, FER, FERMT3, FGD4, FGR, FKBP1A, FLNA, FLNB, FLOT1, FLT1, FMNL1, FN1, FNBP1, FNDC3A, FNDC3B, FNIP1, FOS, FOSB, FOSL2, FOXN3, FOXO3, FOXP1, FPR1, FPR3, FRYL, FTH1, FTL, FUS, FXYD5, FYB1, G0S2, GAB2, GABARAP, GABARAPL1, GABARAPL2, GADD45B, GAPDH, GATAD2B, GBE1, GDI2, GGA2, GK, GLG1, GLIPR1, GLIPR2, GLIS3, GLUL, GMFG, GNA12, GNA13, GNAI2, GNAQ, GNAS, GNB1, GNG5, GOLGA4, GPATCH8, GPBP1, GPCPD1, GPI, GPNMB, GPRIN3, GPX4, GRB2, GRK3, GRN, GSK3B, GSTO1, GSTP1, GUK1, H2AZ1, H3-3A, H3-3B, HADHA, HAVCR2, HBA1, HBA2, HBB, HBEGF, HCK, HCST, HECTD1, HERC4, HIF1A, HINT1, HIP1, HIPK2, HIPK3, HIVEP2, HK2, HLA-A, HLA-B, HLA-C, HLA-DPA1, HLA-DQB1, HLA-DRA, HLA-DRB1, HLA-E, HMGA1, HMGB1, HMGN1, HMGN2, HMOX1, HNMT, HNRNPA1, HNRNPA2B1, HNRNPA3, HNRNPC, HNRNPDL, HNRNPF, HNRNPH1, HNRNPK, HNRNPM, HNRNPU, HOOK3, HPCAL1, HPSE, HSBP1, HSP90AA1, HSP90AB1, HSP90B1, HSPA1A, HSPA1B, HSPA5, HSPA8, HSPB1, HSPD1, HSPE1, HSPH1, ID2, IDS, IER2, IER3, IER5, IFI30, IFITM2, IFNAR2, IFNGR1, IFNGR2, IGF2R, IL10RB, IL1B, IL1RAP, IL1RN, INSIG1, INTS6, IPMK, IQGAP1, IRAK1, IRAK3, IRF2BP2, ITCH, ITFG1, ITGA5, ITGAE, ITGAX, ITGB1, ITGB2, ITM2B, ITPR2, ITSN2, IVNS1ABP, JAK1, JARID2, JMJD1C, JUN, JUNB, JUND, KANSL1, KAT6A, KCNJ15, KCTD12, KCTD20, KDM2A, KDM3A, KDM4B, KDM4C, KDM6A, KDM6B, KDM7A, KIF13A, KIF5B, KLF10, KLF2, KLF4, KLF6, KMT2C, KMT2E, KRAS, KYNU, LACTB, LAIR1, LAMP1, LAMP2, LAMTOR4, LAPTM4A, LAPTM5, LARP4B, LBR, LCOR, LCORL, LCP2, LDHA, LDLRAD4, LEPROT, LGALS1, LGALS3, LGMN, LILRB2, LILRB3, LITAF, LPP, LRMDA, LRP1, LRRFIP1, LSP1, LST1, LYN, LYST, LYZ, M6PR, MACF1, MACROH2A1, MAFB, MAML2, MAML3, MAN1A1, MAP1LC3B, MAP2K1, MAP3K2, MAP3K20, MAP3K5, MAP3K8, MAP4K3, MAP4K4, MAPK1, MAPKAP1, MARCKSL1, MARCO, MARK3, MBD2, MBD5, MBNL1, MBP, MCEMP1, MCL1, MCTP1, MCUB, MECP2, MED13, MED13L, MEF2A, MEF2C, MEGF9, METRNL, MFSD1, MICU1, MIDN, MIER1, MIF, MKLN1, MNDA, MOB1A, MON2, MORC3, MORF4L1, MPP1, MRTFA, MS4A7, MSN, MT-ATP6, MT-CO1, MT-CO2, MT-CO3, MT-CYB, MT-ND1, MT-ND2, MT-ND3, MT-ND4, MT-ND4L, MT-ND5, MT-ND6, MT2A, MTCH1, MTDH, MTMR3, MTPN, MTSS1, MXD1, MXI1, MYADM, MYCBP2, MYL12A, MYL12B, MYL6, MYO1F, MYO1G, MYO9B, N4BP2L2, NABP1, NACA, NAMPT, NAP1L1, NAV1, NCF1, NCOA1, NCOA2, NCOA3, NCOR1, NCOR2, NDRG1, NDUFA1, NDUFA11, NDUFA2, NDUFB1, NDUFB11, NDUFB2, NDUFB4, NDUFB9, NDUFS5, NEDD8, NEDD9, NEK7, NF1, NFAT5, NFE2L2, NFKB1, NFKBIA, NFKBIZ, NGLY1, NICOL1, NINJ1, NIPBL, NOP10, NOTCH2, NPC2, NPEPPS, NPM1, NR3C1, NR4A1, NRDC, NRIP1, NRP1, NSA2, NSMCE2, NSRP1, NT5C2, NT5E, NUCLEOLIN, NUFIP2, NUMB, NUP214, NUP98, OAZ1, OGA, OLR1, OSBPL8, OST4, OXSR1, P4HA1, P4HB, PA2G4, PABPC1, PABPC4, PAFAH1B1, PAIP2, PAK2, PAM, PAN3, PBRM1, PBX3, PCBP1, PCBP2, PCNX1, PDE4B, PDE8A, PDIA3, PDS5A, PET100, PFDN5, PFKFB3, PFKFB4, PFN1, PGAM1, PGK1, PHACTR1, PHC2, PHF21A, PHIP, PHKB, PHLDA1, PIAS1, PICALM, PID1, PIK3AP1, PIK3CB, PIK3R5, PILRA, PIP4K2A, PITPNA, PITPNC1, PKD2, PKM, PKN2, PLAUR, PLCB1, PLCG2, PLEC, PLEK, PLEKHB2, PLIN2, PLP2, PLSCR1, PLXDC2, PNISR, PNP, POLR2L, POMP, PPARD, PPARG, PPDPF, PPIA, PPIB, PPIF, PPIG, PPP1CB, PPP1R12A, PPP1R15A, PPP1R18, PPP2R2A, PPP2R5C, PPP3CA, PPP4C, PPP6R3, PRDX1, PREX1, PRKAG2, PRKAR1A, PRKCB, PRKCH, PRNP, PRP4K, PRPF38B, PRR13, PSAP, PSD3, PSEN1, PSMA1, PSMA4, PSMA7, PSME1, PTBP3, PTEN, PTGES3, PTK2B, PTMA, PTP4A2, PTPN12, PTPRC, PTPRE, PTPRJ, PUM1, PUM2, QKI, QSOX1, QTMAN, R3HDM2, RAB10, RAB1A, RAB21, RAB2A, RAB5C, RAB7A, RAB8B, RABGAP1L, RABGEF1, RAC1, RACK1, RAF1, RALA, RAN, RAP1A, RAP1B, RAP2B, RAPGEF1, RAPGEF2, RAPGEF6, RASA1, RASA2, RASGEF1B, RASSF3, RB1, RB1CC1, RBM25, RBM3, RBM39, RBM47, RBM5, RBM6, RBM8A, RBMS1, RBPJ, RBX1, RC3H1, RCOR1, REL, RERE, RESF1, REV3L, RGCC, RGS10, RGS2, RHOA, RHOB, RHOG, RICTOR, RILPL2, RIOK3, RLF, RNASE1, RNASEK, RNF111, RNF13, RNF130, RNF145, RNF149, RNF181, RNF213, RNF7, RNMT, ROCK1, ROMO1, RPL10, RPL10A, RPL11, RPL12, RPL13, RPL13A, RPL14, RPL15, RPL17, RPL18, RPL18A, RPL19, RPL21, RPL22, RPL23, RPL23A, RPL24, RPL26, RPL27, RPL27A, RPL28, RPL29, RPL3, RPL30, RPL31, RPL32, RPL34, RPL35, RPL35A, RPL36, RPL36A, RPL36AL, RPL37, RPL37A, RPL38, RPL39, RPL4, RPL41, RPL5, RPL6, RPL7, RPL7A, RPL8, RPL9, RPLP0, RPLP1, RPLP2, RPN1, RPS10, RPS11, RPS12, RPS13, RPS14, RPS15, RPS15A, RPS16, RPS17, RPS18, RPS19, RPS2, RPS20, RPS21, RPS23, RPS24, RPS25, RPS26, RPS27, RPS27A, RPS27L, RPS28, RPS29, RPS3, RPS3A, RPS4X, RPS5, RPS6, RPS6KA3, RPS6KC1, RPS7, RPS8, RPS9, RPSA, RREB1, RSF1, RSRC1, RSRC2, RTN3, RTN4, RUNX1, RXRA, RYBP, S100A10, S100A11, S100A12, S100A4, S100A6, S100A8, S100A9, SAMHD1, SAMSN1, SAP18, SARAF, SAT1, SBF2, SCAF11, SDC2, SDCBP, SDCCAG8, SEC11A, SEC14L1, SEC61B, SEC61G, SEC62, SELENOK, SEM1, SEMA3C, SENP6, SEPTIN7, SERBP1, SERF2, SERINC1, SERINC5, SERP1, SERPINA1, SERPINB1, SERPINB9, SESTD1, SET, SETD2, SETD5, SETX, SF1, SF3B1, SFPQ, SGK1, SGK3, SGMS1, SH3BGRL3, SH3GLB1, SH3KBP1, SH3RF1, SHOC2, SHTN1, SIK3, SIPA1L1, SKAP2, SKP1, SLC11A1, SLC12A6, SLC16A10, SLC16A3, SLC25A13, SLC25A3, SLC25A5, SLC25A6, SLC2A3, SLC36A4, SLC43A2, SLC4A7, SLC6A6, SLC8A1, SLCO3A1, SLTM, SMAP1, SMCHD1, SMG1, SMS, SND1, SNRPB2, SNRPG, SNTB1, SNX3, SOCS3, SOD2, SON, SORL1, SOS1, SOS2, SP100, SP3, SPAG9, SPCS2, SPCS3, SPEN, SPG11, SPI1, SPIDR, SPOPL, SPP1, SRGAP1, SRGN, SRP14, SRRM1, SRRM2, SRSF2, SRSF3, SRSF5, SRSF9, SSBP2, SSH2, SSR1, SSR2, SSR4, ST8SIA4, STAG1, STAG2, STAT3, STK10, STK17B, STK24, STK3, STK38L, STK4, STMP1, STT3B, STX6, STXBP2, SUB1, SULF2, SUMO2, SYAP1, SYF2, SYK, SYTL3, TAB2, TAF15, TAGLN2, TANC2, TANK, TAOK1, TAOK3, TBC1D22A, TBC1D5, TBCA, TBL1XR1, TBXAS1, TCF12, TCF25, TCIRG1, TENT2, TES, TET2, TGFB1, TGFBI, TGFBR2, TGM2, TGOLN2, THBD, THRAP3, TIMP1, TIMP2, TKT, TLE3, TLE4, TLN1, TLR2, TMA7, TMBIM6, TMCC1, TMED10, TMED2, TMEM131, TMEM165, TMEM167A, TMEM258, TMEM50A, TMEM51, TMEM59, TMOD3, TMSB10, TMSB4X, TNFAIP8, TNFRSF1A, TNFRSF1B, TNRC6B, TNS1, TNS3, TOMM20, TOMM7, TPI1, TPM3, TPM4, TPP1, TPRG1, TPST1, TPT1, TRA2A, TRA2B, TRAF3, TRAM1, TREM1, TRIB1, TRIM33, TRIO, TRIP12, TRIR, TRPM7, TRPS1, TSC22D3, TSPO, TUT4, TUT7, TXN, TXNIP, TYMP, TYROBP, UBA52, UBAC2, UBAP1, UBB, UBC, UBE2B, UBE2D3, UBE2E2, UBE2H, UBE2K, UBE2R2, UBE2W, UBL5, UBR2, UBR5, UBXN4, UFM1, UGP2, UPF2, UPP1, UQCR10, UQCR11, UQCRB, UQCRH, UQCRQ, USP15, USP25, USP3, USP32, USP34, USP8, USP9X, UTRN, VAMP8, VAPA, VASP, VAV3, VCAN, VDAC1, VEGFA, VIM, VMP1, VPS13B, VPS13C, VPS8, VTI1A, WAC, WAS, WASF2, WASHC4, WDFY2, WDFY3, WDR1, WDR26, WDR83OS, WIPF1, WNK1, WSB1, WTAP, XRN1, XRN2, YBX1, YBX3, YWHAB, YWHAE, YWHAG, YWHAH, YWHAZ, YY1, ZBTB20, ZBTB7A, ZCCHC7, ZDHHC20, ZEB2, ZFAND3, ZFAND5, ZFAND6, ZFC3H1, ZFP36, ZFP36L1, ZMIZ1, ZMYM2, ZNF148, ZNF207, ZNF292, ZNF385A, ZNF407, ZNF438, ZNF609, ZNF638, ZNF654, ZNF706, ZNF710, ZNF804A, ZNHIT1, ZSWIM6, ZYX

Column: 041738-T-s001.xlsx-Table_S19-Table_S19_Neutrophils_DEG_Between_Arterial_and_Venous_Clots
Genes (445): ABHD5, ACAP2, ACSL1, ACTB, ACTG1, ACTR2, ADGRG3, AGTPBP1, AIF1, ALDH1A2, ALOX5AP, ANKRD11, ANKRD12, ANKRD44, ANP32A, ANTXR2, APBB1IP, APLP2, AQP9, ARHGAP15, ARHGAP18, ARHGAP26, ARID4B, ARIH1, ARPC1B, ARPC2, ARPC3, ARPC5, ARRB2, ARRDC3, ASAH1, ATG7, ATP2B1, ATP5F1E, ATP6V0B, ATP6V1B2, ATXN1, B2M, BASP1, BAZ1A, BAZ2B, BMP2K, BNIP3L, BOD1L1, BRAF, BRI3, BTG1, BTG2, C5AR1, C9orf72, CAMK1D, CAP1, CAPZA1, CCNH, CCNI, CCNL1, CD53, CD55, CD58, CDC42, CDK14, CEBPB, CEBPD, CELF2, CEP170, CFL1, CFLAR, CHD2, CHST11, CHST15, CKLF, CLEC2B, CLIC1, CMTM2, CMTM6, COP1, COTL1, COXFA4L3, CPD, CPQ, CREBRF, CREM, CSF3R, CSNK1A1, CTSD, CTSS, CUX1, CXCL8, CXCR2, CXCR4, CYB5R4, CYFIP2, CYRIB, CYSTM1, DAZAP2, DDX17, DDX3X, DDX5, DENND3, DENND5A, DHRS7, DOCK2, DOCK4, DOCK5, DOCK8, DUSP1, DYRK1A, EEF1A1, EFHD2, EIF1, EIF4G3, ELF1, ELF2, ELMO1, EPHB1, ERBIN, ERO1A, EVI2B, FAU, FBXL13, FBXW7, FCER1G, FCGR2A, FCGR3B, FGD4, FLOT1, FMNL1, FNDC3A, FNDC3B, FNIP1, FOS, FOXO3, FPR1, FTH1, FTL, FYB1, G0S2, GAB2, GABARAP, GABARAPL2, GAPDH, GBE1, GCA, GK, GLUL, GMFG, GNAI2, GNAI3, GNG5, GPCPD1, GPR160, GRB2, H3-3A, H3-3B, HBA1, HBA2, HBB, HCLS1, HIF1A, HIVEP2, HLA-A, HLA-B, HLA-C, HLA-E, HMGB1, HNRNPA2B1, HNRNPC, HNRNPK, HNRNPU, HPCAL1, HSP90AA1, IDS, IER2, IER3, IFI30, IFITM2, IFNGR1, IFRD1, IL1R1, IL1R2, IL1RAP, INPP5D, IQGAP1, IRF1, ITGAX, ITM2B, IVNS1ABP, JAK1, JARID2, JMJD1C, JUNB, JUND, KAT6A, KATNBL1, KCNJ15, KDM2A, KDM3A, KDM6B, KLF6, KMT2C, KMT2E, LAPTM5, LBR, LCP2, LDHA, LILRB3, LITAF, LPP, LRRFIP1, LRRK2, LSP1, LST1, LYN, LYST, MAML2, MAP1LC3B, MAP3K2, MAP4K4, MARCKS, MBOAT7, MBP, MCL1, MCTP1, MECP2, MED13L, MIDN, MIF, MKLN1, MNDA, MT-ATP6, MT-ATP8, MT-CO1, MT-CO2, MT-CO3, MT-CYB, MT-ND1, MT-ND2, MT-ND3, MT-ND4, MT-ND4L, MT-ND5, MTHFS, MTMR3, MX2, MXD1, MYL12A, MYL12B, MYL6, MYO1F, MYO9B, N4BP2L2, NCF1, NCF2, NCOA2, NEDD9, NFKBIA, NINJ1, NIPBL, NOP10, NR3C1, NSMCE2, NT5C2, NUMB, NUP98, OAZ1, OSBPL8, P4HA1, PABPC1, PAK2, PAN3, PCBP1, PCNX1, PDE3B, PDE4B, PECAM1, PFN1, PHACTR1, PHF20L1, PHF21A, PIAS1, PICALM, PIK3CB, PIK3R5, PLAUR, PLCG2, PLEK, PLIN2, PLXDC2, PNRC1, PPP1R18, PPP3CA, PREX1, PRKAR1A, PRKCB, PRR13, PSAP, PTBP3, PTGS2, PTMA, PTP4A2, PTPRC, PTPRE, PTPRJ, QKI, R3HDM4, RAB11FIP1, RAB1A, RAB7A, RABGEF1, RAC1, RAP1A, RAPGEF1, RAPGEF2, RAPGEF6, RASSF2, RASSF3, RASSF5, RBM47, RBPJ, RESF1, RGS2, RHOA, RLF, RNASEK, RNF13, RNF130, RNF149, RPL10, RPL28, RPL30, RPL34, RPL37, RPL39, RPL41, RPLP1, RPS12, RPS27, RPS28, RUBCNL, RYBP, S100A11, S100A4, S100A6, S100A8, S100A9, S100P, SARAF, SAT1, SBF2, SCAF11, SDCBP, SEC14L1, SEC62, SERF2, SERP1, SERPINA1, SERPINB1, SH3BGRL3, SIK3, SIPA1L1, SKAP2, SKIL, SLA, SLC11A1, SLC12A6, SLC16A3, SLC25A13, SLC25A37, SLC2A3, SLC45A4, SMCHD1, SNRK, SNX10, SOD2, SORL1, SP3, SPAG9, SPP1, SQSTM1, SRGN, SSH2, ST8SIA4, STAT3, STK10, STK17A, SULF2, SUSD6, SVIL, TAB2, TAGLN2, TALDO1, TANC2, TANK, TAX1BP1, TBC1D22A, TET2, TGM2, TIMP1, TMA7, TMBIM6, TMCC1, TMCC3, TMEM154, TMSB4X, TNFRSF1B, TNRC6B, TPI1, TPM3, TPM4, TPT1, TREM1, TRIB1, TSC22D3, TUT4, TUT7, TXNIP, TYMP, TYROBP, UBC, UBE2B, UBE2D3, UBE2R2, USP10, USP15, USP3, USP32, VASP, VIM, VNN2, VPS13B, VPS8, WIPF1, WSB1, YPEL3, YPEL5, YWHAZ, ZBTB20, ZEB1, ZFAND3, ZFP36, ZFP36L1, ZFP36L2, ZNF292, ZNF438, ZSWIM6
